Source: Rummagene, which extracts columns of genes from supplementary tables. Genes are given as human symbols even where the study used another organism, and not in the table's order.

Genes (5): BCL2L1, BCL2, MDM2, CD44, CDK6
Column: fonc-10-547392.nxml--mRNA_gene
Caption: of hnRNPA2B1 with selected mRNAs known to be either regulated, or involved in apoptosis (**Table 2**)  Primers used to detect mRNAs hnRNPA2B1-RIP lysates using qPCR analysis following exposure to extract of Cotyledon orbiculataBCL2L1BCL2MDM2cMYCCD44CDK6cJunTXNP

Genes (2349): ICA1, IGSF9, TUBA1A, HOXD3, CYP17A1, HGH1, JUN, NPIPB5, CEP152, HACD4, SHANK1, TTLL9, BOD1L1, LURAP1L, ARSD, G6PD, KY, FGF2, COL28A1, KREMEN2, PHGDH, GJC2, SLC7A10, IL21R, CKAP4, PLCB3, MINAR1, AGBL5, SLC5A5, GPR83, ABCC2, CLK4, CD200R1, DUSP9, CDK5, GOLGA8A, CPLANE2, CYP2E1, GADD45G, NHS, FCGR1A, RBFOX1, COL5A1, CLCF1, MAML2, EFR3B, CFAP210, KLF15, SRRM5, MYSM1, FBXO33, CUEDC2, LRRC32, SLC25A10, IFT70B, SHF, TENM4, CD1D, CACNA2D3, SMTNL1, PRXL2A, LY6K, LRRC73, SYT3, CDK6, KLK4, CCM2L, AKR1B10, CKMT1B, RPL3, CFAP61, RNF135, PRG2, TSNAXIP1, TSC22D2, ENPP2, GNG3, SLC22A4, LOC122526780, CPA5, SLC25A1, SUN3, FRMD6, ATF3, ITGA2B, IGSF11, SCD, FKBP9, TLR5, ZNF234, C19orf84, HAGHL, ANO7, SV2B, PEX6, RMDN3, UPP1, NRM, ALDH6A1, FERMT1, IL13, ZNF75A, SYDE2, SYTL1, CCL26, SPRN, PTPRN, NPY1R, CAPN8, USP53, RSRP1, ZMAT1, CRIM1, KPNA4, DNPH1, ZNF577, FBLN2, PHLDA3, CTSH, SERPING1, DLGAP3, MUTYH, AEN, LYRM9, SPNS3, HAL, PRKAB2, GOLGA6A, MMP17, DRC1, KCNIP2, SRGAP3, ADAM30, USHBP1, TNFRSF12A, TMEM17, DAW1, CIMAP1B, SH2D2A, SNCG, BGLAP, ELFN1, ANKRD34A, SELPLG, KIAA0825, NOCT, CDH2, H4C5, ADSS1, TMPRSS4, TSACC, IFFO1, CD300A, BCL2L15, RSRC2, CRYGB, ZNF596, PLEKHM3, AKAP6, HS3ST6, RBM24, EMC7, ITGB2, GH1, SLC39A5, PITX3, IL31RA, CYB5B, FUBP1, ADCY10, GAD2, ADAM32, EVA1A, WNT9B, CHGA, SHISA7, SLC27A3, TREH, SLC2A9, SOX6, S1PR5, DUSP14, ZNF524, CDK18, SMC1B, EYA4, CALHM1, CD164L2, KRTAP19-8, ACER3, PCYT2, KASH5, SLC41A2, CA8, ATP4A, YOD1, TRIM36, SCLT1, LRRK2, IL6ST, CTSK, CHAC1, PIR, HBEGF, PPP1R15A, ITGB8, CIMIP2A, TMEM125, KLF5, CCDC62, SEMA4G, KISS1R, SLC1A1, ABTB1, LY6G6C, TMCO1, ALDH2, GSTM4, KRCC1, TMEM132B, HSPA8, FGGY, SCN3B, SIX2, UNC5A, BICDL2, ERVFRD-1, DBP, CCDC92B, APOBEC3G, ZNF670, FGF11, CD300C, ALDH3B1, DCAF4L1, TMEM52, CAPG, RDM1, NDST3, C2, RNASE13, IL12RB2, CPT1C, ENTPD8, C19orf73, MFSD2A, BDKRB2, ZBTB32, S100A14, PDE4D, ADAMTS4, CNGA3, EMP1, SDC4, IRF2BPL, TCF4, PFKL, BSCL2, SIRPB1, PIK3IP1, RITA1, EBF4, ZNF793, F2, FAM13B, OVOL3, RNF19A, OTOGL, EMID1, WHAMM, KCNQ2, TBX21, CLUL1, MYH6, CYB5D1, ERAP2, TBL3, ASB14, UBL3, PADI4, SYNE4, CEBPE, EFNA5, APOL1, PRR7, TMED7-TICAM2, BCKDK, COL5A3, FOSL2, GALT, CFAP53, PIGV, TRMT13, DMRTA2, STK31, CERS1, PLXNA2, CABYR, PRIM1, ENAM, PNMA6E, GSTA1, MAGEB3, TMEM178A, ISL1, FAM131C, CHCHD10, TFEC, TXNDC2, SULT1C2, FAAP100, ADAMTS7, C5orf47, SULT1A2, PLEKHS1, RPGRIP1, FRAT1, NUDT3, PPDPF, TIGD5, SLC29A4, CXCL2, SLC44A4, ATP12A, MGAT3, TAF7, LOC389831, TUBA8, DET1, COXFA4L2, PRICKLE4, KRT10, RND3, DCP1B, TDG, AQP8, ADCY7, OCLN, RBBP8NL, RHPN1, IL1RAP, TCF21, RWDD2A, SBSN, HCLS1, AK8, ACSL5, MAGEB17, WDR31, WDR4, HDAC9, ACR, ZMYM5, NEK10, NMRAL1, ZBTB3, FAM209A, MLST8, DKKL1, CFHR1, HR, LDLRAD1, CHD9NB, ZNF268, COL11A2, N4BP2L1, LY75, ZNF410, DNAH12, TMEM92, ATOSA, BCAS1, ACOX2, ACAP1, CCBE1, KCNT1, ATCAY, PBX1, DBN1, CASS4, FBXL8, FRMD4A, SMPDL3A, SPTBN2, HOGA1, HSPB8, TSPAN19, GZMM, KITLG, SASH3, CDKN2B, TIPE3, SEMA5B, TMEM129, ALDH3A1, LMO7, CARD11, CIMAP3, BDKRB1, RFTN2, FNDC10, GFY, PCYOX1L, PSORS1C2, SERPINE3, FDXACB1, DNAH6, DENND1B, ZNF491, PHYH, GLB1L, NPIPB6, QNG1, PCSK9, MAP7D2, GLIS1, MSH4, CENPB, APBA1, SLC4A4, CDC42EP5, NACAD, ZNF81, DLK1, TAT, KRT78, SPAG6, TMEM119, UPK3A, HUS1B, SSC4D, ZNG1C, TLE6, DCLK1, PTH2, REEP6, HKDC1, SPTA1, ZFR2, DGLUCY, OGDHL, TSLP, MROH7, PZP, RIT1, SLC6A13, SERPINB7, SLC45A2, CIMAP1D, S100A5, VWF, SUCNR1, RYR2, SCNN1A, PAH, MYLK, FXYD1, CCL20, SLFNL1, NUP210, HEXIM2, NOS1AP, KIAA1549L, TYRP1, TPRG1, DOCK8, ATRNL1, ZNF134, KRT80, FHOD3, FHAD1, BMP4, ALDH16A1, SUSD2, DDIT4, SCRN2, DCST2, POU5F1B, MAPK4, FCMR, NPSR1, ITPRIP, SERTAD4, SLC7A6, RIN1, TUBB8, TMCO2, KRT40, PEA15, CABP7, ARMC12, ELAPOR1, SLC45A1, FUT7, SMIM23, LRRC3, WNT16, GALNT5, NOTUM, BZW2, LETM2, FBLN1, STMN3, CGAS, ZXDA, ZNF404, WWC1, RASL12, C13orf42, FLT3, TMPRSS13, HAUS4, LRRC39, ZNF426, PLXNC1, MYH2, BARX2, ZNF324B, CLDN20, PTP4A3, FUT6, OR7D2, KLB, ATXN1, ATAD5, FRAT2, TRADD, ORM1, TST, TNFSF10, GPRC5D, ENTREP3, GBP3, SOX8, C3orf18, EIF3L, PLGLB1, SUGCT, NAPSA, KLK8, ARHGAP5, FAH, MEGF6, CDKN1A, ACY1, KLK13, RND2, SCNN1D, TBX6, DNAH2, STX11, ARID3B, PIERCE1, NMRK2, ZNF467, CEP68, RASSF1, UFM1, GEM, MAK, TCEA2, RNF224, ATP6V0B, PHYHIP, ALPK2, CRYL1, EPHB6, CSMD3, SNAP25, ZFP69, GADD45A, TLCD1, HIVEP2, ANKRD16, TEN1, OXLD1, PPP4R4, SLC35G2, RHOBTB1, LHX5, TOGARAM2, IFT70A, NID2, CCDC126, FHL5, CA12, PKD2L2, SPTSSB, BST2, ITIH2, KIF12, LY6G5C, COXFA4L3, HNRNPH3, NUAK2, NF1, PCSK4, RSPH14, MYLK4, ARK2N, ZNF747, SERPINE1, ZSCAN5C, CYP39A1, CFAP141, ADAMTS14, EPC1, TRAPPC6A, ALLC, SYP, KLHL15, MRGPRX2, IFITM1, EGR3, ACTG2, COPG2, GREP1, AK5, GHDC, IL24, FSTL5, LCK, CCRL2, ACBD4, INTS6L, DISC1, TSPAN2, KLHDC7B, LIPG, NUTM2B, TDRD5, WDR47, HAS3, ODAD2, IL12A, IQUB, TBX5, CD22, FOSB, SENP8, CRB2, C16orf90, AK9, MYH7, SOX18, PODNL1, HEXD, ARL9, PAG1, TIGD4, FBXO8, SAMD4A, ASTN2, GPRC5B, FAM151A, RGS9BP, GRAP2, NTNG1, IGFBP7, LHX6, IFFO2, NBPF1, FSTL3, PCK2, HGD, OSM, TMEM163, IDH1, HSD17B8, SERPINF2, THTPA, SLC6A12, CENPE, MAGEC2, ZSCAN12, ITGAX, FAM78A, KRTAP2-2, PMEPA1, ANGPT4, TMPRSS5, FAM209B, GOLT1A, UTS2B, SPINK5, UCP3, GSTT2, NOTCH4, FBXL13, CCL21, FOXJ1, ATP8B3, CHCHD5, ZEB1, EGF, GAS7, FBLL1, DRC12, VSIR, CCDC17, POPDC2, PXDC1, TIMELESS, DAAM1, IGSF1, KCNS1, SCN4A, RPL12, DSC3, PIPOX, FAM50B, LGI4, ATG4A, GAA, VILL, AARS1, SMTNL2, DPEP2NB, PROM2, TM7SF2, SP9, SSTR5, CLIC3, RNF215, PBX2, CDKN2C, SH3PXD2A, ZNF554, MARCHF9, BEST1, FOS, SLCO4C1, ERVK3-1, LAMB3, CSTA, LOC124904411, RAB3IL1, CACNA1I, ATOH7, CERS3, UROS, IL20RA, CACNA2D4, NAV3, SLC25A6, RELB, C1orf162, ACE, PGGHG, CRYM, MB21D2, ZNF432, VLDLR, SLC46A3, CXADR, KCNN3, SLC3A1, FGF1, ANKRD13A, TGFB2, IZUMO1, DLL4, RAB33A, TEX19, CYGB, PPM1N, SMAD7, AOX1, SYT17, PTH1R, ERVH48-1, LILRA6, CD274, ALOXE3, ADAMTSL4, SLC40A1, TRIP11, APOBR, CELF2, ANXA10, ABCC11, TGIF2-RAB5IF, LSMEM1, COL12A1, MRC1, TRPV4, RPUSD1, FGF8, SYNPO, KIF19, SYNC, HDDC3, SPON1, RNF24, CPS1, SLC28A3, REL, PLEKHH3, CHI3L2, EP300, CPT2, VASH2, TRIAP1, CYSRT1, YTHDC1, RNF157, SPX, TFR2, IGBP1C, LRRC45, PIGO, LINGO3, SLC51B, ARHGEF39, OVGP1, CGB8, ADGRG2, ANO2, CARNS1, PARS2, EMILIN3, SHC3, SIRT5, C1QL1, RNASE1, AMACR, ASL, SPDYA, NEDD4L, CSPG4, SLC7A9, ZBED8, TMEM210, GAST, ZNF502, COLGALT2, HYCC2, AIF1, CENPW, TNFAIP1, ST6GAL1, TTLL10, SLC25A15, CNTNAP2, FANCM, ACSM1, ADAMTS16, LSMEM2, TRIM65, ARC, GPR84, SLC26A3, GABRD, KCNAB1, CYP2C9, SLC22A31, LRRN4, TBC1D16, DNM1, PARD6B, PSAT1, CLDN6, SLC2A4, EPN3, NRSN2, GRM8, ACTA1, BIRC3, ASMT, HRH1, SREBF1, EFNB3, PTGER3, TMEM150C, BTBD10, CIART, OR51I1, TAGLN3, TMCO6, FFAR3, PRDM8, EPB41L1, ASB12, RAB30, CGREF1, PPP1R14C, SARS2, REELD1, FBN1, SHMT2, PAOX, H4C2, TRPV6, SCML2, CHD2, ZC3H11D, MYLIP, ZBTB42, DKK4, SV2A, SLC35D4, TMEM221, CDC25B, RNASEH2A, ROPN1B, ZNF654, ODF4, TET2, FBXW10, PPP1R27, TTC32, SLC26A8, ADGRA2, LGI3, RAB44, SLA, NPPB, ZNF414, VPS51, CSGALNACT2, NKD1, FAM186A, NPPC, TRIM52, ENTPD3, NR1I3, PIP5K1A, POU2AF1, TRIML2, IQCF1, LOC124903372, KCNMB4, NSMCE1, AMN, MKX, CYLD, PLK2, TTC39C, GLS, FANK1, NOTCH3, KLHL6, SPOCK2, SLC9A1, MSRB3, BMPER, GATM, MYL11, PPP1R36, ST6GALNAC2, SLC60A1, SRGAP2B, PPFIA4, TBXAS1, HLA-DPA1, TMEM37, KAT14, SAMD3, VWA3A, H2AC6, OCEL1, BTBD17, SULT1A1, VWA5A, C10orf62, NUDT8, MOK, SLC43A2, CRISPLD2, PEX10, AP1S2, PDE4B, MYOM3, LMO2, ERFL, GBP4, TRPM8, SYT8, PYGM, PNMA2, MALL, BPHL, RBPJL, EHHADH, CYP4F22, CAVIN1, SETMAR, MMP11, SLC2A4RG, B3GALT5, CCDC110, VEGFB, SIGLEC1, SYN1, GPR87, DEPP1, PYCR3, HPR, MEIOSIN, FGF21, YDJC, TNFRSF10D, UCP2, CYP24A1, ACOT11, AZU1, GP6, CMYA5, IL17C, SCARF1, EGR1, ZNF738, RIMKLA, VHLL, CD19, GLA, THEM6, DNAJB13, MRAP2, DUSP15, FBF1, TPTE2, LRRIQ4, UNC13A, TXNRD3, PDLIM2, GPATCH11, SLC17A8, HSD17B6, MYBPH, ZBTB43, ACSM4, SELL, ARL2, MT1HL1, DCT, CRY1, ATOH8, DNAJC4, IRX3, QKI, SPMIP5, SLC29A2, L3MBTL3, TIPE1, NT5M, ADAMTS13, UNC5C, IL15, CELSR3, CTHRC1, LBX2, SLC16A13, LYPD6, GJD4, GRID2IP, GGT5, TOP1MT, RAB26, RIBC2, TSPAN7, TCAP, FOXP3, DRP2, SOWAHA, ACP3, SLC9A3, ACAD9, CLCNKB, C1QTNF3, TRPT1, KLK10, LCP1, MSANTD1, GPR173, SKIL, DRC11L, TSTD3P, NOS3, TENT5B, ALDH7A1, GAL3ST3, LATS2, PCDHA11, LTA, KCTD16, HSPB9, AP5B1, NME5, TRIM22, GPR153, SLC8A1, CACNA1C, ITGB7, ATRAID, BCL2A1, RAB3A, CSDC2, TMEM74B, BRD2, KLK1, AK7, SPTBN4, NUPR1, ARMH1, MAFF, ZNF581, DMAC2L, CEP135, MSTO1, ACTC1, ACTN3, CYP46A1, IL1RN, DPF3, AVPI1, CSF2RA, GRM2, GARIN1A, ZNF274, LILRB5, THAP8, CD7, SLC24A1, ISLR2, MST1R, TERF2IP, TAS2R4, MYZAP, TEX14, BIRC7, NOXA1, ETS1, NCEH1, RFPL4A, SH2D3C, KRTAP5-10, CABCOCO1, ASB9, LAIR1, RRH, GSDMA, UNC93B1, SERTAD1, SRL, RP1L1, MEGF8, HSPA1L, SLC2A11, NREP, PLPP3, ADTRP, ALDOC, SPI1, HLA-DPB1, SLC49A3, ZNF490, MAP1LC3B, SMOC2, MMP24, HTRA1, LRRC15, VNN1, THAP7, PTPN21, GUCA2A, MORN2, KHDC4, LRRC26, DPP4, SPOCD1, GPR15LG, CDH4, SYNE1, PILRA, FXYD3, MAT1A, TMT1A, EML3, LRRC4B, MYO18B, RUNX1, GCGR, JCAD, PDF, ZNF48, DNAJC18, LAD1, ARR3, ZNF792, JOSD2, KCNN4, VTCN1, SLCO1B3-SLCO1B7, SMIM10L2A, HTR6, HPS6, ZNF20, FBN2, SLC7A2, NANOS1, RAB37, FTCD, KLK7, INSYN1, KLRG1, ADAT3, SH3TC1, SRD5A3, GNRH2, ELMO3, KIDINS220, C1QTNF8, GPR156, TNFRSF8, APOA1, PTGS2, NHLH2, CRLF1, PTGDS, EVL, IDUA, SEMA3B, SLC38A10, CDHR5, FXYD4, NUDT17, PARD6A, TMTC4, PATL2, RANGRF, MGAT4C, H2BC7, RIOX1, SFXN2, CD14, KLHL28, CSH2, GADD45B, CHST5, ACVRL1, LCAT, PMS2, C11orf96, CRYAB, BCL2L10, CTXN1, NTF4, SLC27A1, RIPK3, LRRC74B, ZNF595, C4A, B9D1, CDHR1, VSNL1, CPEB3, TRIM29, HAVCR2, DISP3, RAET1E, MTMR7, TMEM8B, RBCK1, LEMD1, TMEM121, SPATA20, ACACB, B3GALT1, SLC1A2, AMDHD2, ERP44, RAD51D, TRIM46, TAFA3, CCK, PPP1R1A, DMD, PLA2G12B, ADHFE1, ERG, ACHE, ABCG2, SLC24A4, TERT, DUSP1, ZMYND12, SEMA4A, C9orf153, RASD1, MGLL, MAFB, ABRAXAS1, GABRR2, SSBP4, DUSP26, OPLAH, THBS1, NRIP2, H4C3, LYVE1, MIER3, RASL10B, BHLHA15, PALM, NINJ2, TMEM38B, TSR3, CP, STC1, KANK3, COL2A1, NDRG2, MIPEP, ENDOU, SPP1, GPRASP1, SMPD1, RWDD2B, RNF148, TNRC6C, LZTS2, CHRNB1, FAM86B1, LRRC61, NR4A1, C8G, SMAD6, POMK, APEH, ABHD10, HOOK2, LRRD1, NKX2-8, ANPEP, ABHD14B, WDR54, KATNB1, SGCA, FRMPD3, KLHL32, RRAD, MOBP, NECAB3, DEPTOR, SEPTIN5, KAZALD1, DIRAS1, EPHA10, SARNP, DLG4, NFKBIZ, APOE, CATSPER4, DQX1, TARBP1, CKMT1A, HBD, ARRB1, KRT4, CADM1, SPOCK3, TNFAIP3, B3GALT4, SUMF1, WFDC5, EHBP1L1, ZBTB12, IER5L, ZNF383, RASSF2, TMPRSS12, CDO1, FBXO15, MYT1, DDT, CCDC191, ZNF430, SGMS2, EIF4EBP3, SKA2, COX17, CEBPA, PKD1L1, ZNF341, FAT4, CBLN3, PNISR, SELE, SYT11, DMBX1, ORAI3, RGN, SPDYC, HYAL2, ROGDI, DGKQ, AANAT, F8, MYOM1, TKFC, SMIM45, SNX32, PACSIN3, KCNQ1, PDE7B, NCR3LG1, LCN12, DAPP1, KBTBD8, IRAK2, ZNF211, BNIP5, GALNT12, TMPPE, SLCO1B1, IL3RA, EIF4EBP1, BMP2, MEIS3, CAB39L, LILRB3, MAPK8, NES, RPH3AL, INPP5D, PKNOX2, HCN4, SLC1A3, LOC107984365, RERGL, TRPM5, ESRRB, NOP53, H1-10, EPSTI1, SCARF2, TRIM50, DPPA2, IGFBP3, KCNG1, ARAP1, ZNF575, ATF7-NPFF, GDAP1L1, PITPNM1, TYW1B, SLC16A4, PADI3, KIFC3, PGLS, JRKL, C1orf56, JMJD4, MSTN, KLHL5, ARPIN, COX6B2, PRKG1, SLC28A2, PEAK3, CLMB, AQP11, ST6GALNAC4, TAFAZZIN, GATD3, SPTBN5, CBLC, SERPINA1, PNMA3, SLC37A4, PDE10A, ZNF461, CCDC78, RGS4, HMOX1, LCTL, SPEM2, OPHN1, MOSPD3, IFI44, CREB5, FABP6, CD79A, SCHIP1, FNDC7, LAMC3, CCDC71, TMEM40, TLX3, MYOZ2, TSKU, SH3BGR, FGD3, LSM1, CDH15, TWF2, PYDC1, CAVIN3, ZC3H12C, MTMR6, HYAL1, GCM1, TENM3, LEFTY1, VWA5B1, OR51B4, LRRC66, SPNS2, MAP2K3, TPBGL, GNG4, SLC13A3, CCDC63, SYNGR4, LRG1, RHOU, DENND2C, DNLZ, AHNAK2, KNDC1, TTC24, DENND6B, FUOM, PHACTR1, HINT2, CTNNA2, TEKT2, NUDT22, ZBTB38, SLC35F5, ZNF362, ARMC3, STX19, FBN3, RSPO4, MAP3K13, EIF1B, GMPPA, NUDT18, MAPK12, APBA2, PTHLH, PCSK1N, PAPPA2, TP53TG5, KPNA7, TRPV3, CILP2, C14orf93, ZNF497, CA11, LONRF2, RFX5, STX3, NTNG2, SSH3, EN2, FAXDC2, LRRC75B, GSTA4, RIMS2, LHX9, OLFM1, SPATA21, SCAMP5, FOXA2, P2RX2, LRFN1, TMSB15B, MGMT, THNSL1, TMEM177, GPR15, EGR2, EIF4B, MAOB, C1S, FNDC8, DDR2, FOXN4, ADCK5, CPOX, H4C4, PRSS56, THBS3, NLRP4, TTC39B, ARHGEF6, CKM, BEX4, ZNF658, ITGAD, ARL14, NECAB1, TYSND1, MUC16, DAAM2, C11orf71, KLHL13, EEF2K, LRRCC1, MMP28, SLC25A11, SARDH, KCNJ4, AMER1, LINC02798, SERPINA5, ZNF32, LMO1, RIMBP3, FRMD4B, ZFP2, PPP1R16B, PPARG, MAPK10, SH2D6, FOLR1, HBA2, HS3ST1, MARCHF4, ENHO, HIGD1B, ARF4, MAP4K2, ZNF853, IQANK1, ARRDC1, STXBP6, TPM1, LIMD2, GPR20, CFLAR, RASGEF1C, CXCL17, HSF4, MACROD1, ACSM3, METTL27, TCTN1, IL12B, FAM180A, TG, SVOP, PDIA2, DES, SMIM47, ARHGAP42, LRRC43, MGAM, PRF1, ABCA2, ROBO3, GRP, SYN2, RBMS2, S100A10, DLL3, P3H2, ENTPD2, ARHGAP4, IL17F, TAS2R5, RAET1L, EPHX2, KRT20, LHFPL6, IDI2, DRD2, LFNG, RNF208, SP7, MUC13, HPGD, TEX29, LRRIQ3, PLA2G7, CD70, ANKMY1, NICN1, TRIM40, STN1, CD83, CXCL8, DBNL, CPXM1, SPMAP1, MFAP3, ALOX12B, CYP19A1, MAMSTR, GPR19, GPANK1, MXD1, ID1, ANXA8L1, NAV2, ZNF501, DOC2A, LTN1, TMEM141, CHST12, TFPI, PIGZ, NELFE, CPO, CDH16, RLN2, ABHD11, SYT10, ZNF699, MYPN, DHRS12, GPSM3, FAT2, SCRT1, CALCRL, FOXO6, ARSJ, PEX11G, HRNR, DEPDC4, ESAM, NXPH3, SPDEF, EIF4E1B, CR2, GRAMD2B, CFH, GDPGP1, SSUH2, SAMD15, ZNF500, NT5DC1, EVPL, WDR89, ZNF26, C1QTNF2, ZNF852, IFIT1, CLPSL2, FCHO1, ZCCHC10, RAB33B, KIAA0513, AOC2, ADGRB1, ZNF34, FNDC5, OTC, SELENOP, BCL11B, ARHGAP18, CPLX1, MB, FERMT2, CITED4, SORCS2, VASH1, SRR, EEF2KMT, SUSD3, LRTM3, CFAP68, GRIP2, EPS8L3, STAT5A, SEMA3E, KRT23, SPSB2, AZGP1, NLRP9, LARGE2, GOLGA8B, ARL5B, IGFL4, ODAPH, INKA1, DLEC1, ATP6V0A4, ILDR1, TBR1, IL16, FXYD2, NEURL3, PKD1L3, TUBAL3, OLFML2A, GPR176, ABL2, VSIG10L, NCF2, DLG2, CELA2B, SNAI1, EMX1, TARM1, PRPF40B, PLAAT4, PCDHB14, RTN2, AJUBA, MPND, OLFM2, PPP2CB, SPMIP1, MAP4K1, CILP, PWWP3A, CFAP410, SMIM1, MPL, IKBIP, METRN, ASS1, PELI3, PPY, MMP25, PEX16, SLC16A6, MPI, RUFY4, ALOX5AP, DMTN, VXN, SMIM24, H2BC6, JAK2, PFKFB2, TULP2, DALRD3, CHIC2, TAFA2, TNFSF18, FGD5, ABTB2, POLD4, CSRNP1, FAM47E, PRODH, NEIL2, CIBAR2, CHDH, PLSCR3, SLCO5A1, ITGB4, GYS2, NDUFAF3, AKNAD1, SEC61A2, SLC33A2, SLC66A3, LONRF3, BCL6, PALM3, UCN2, THAP1, FSCN3, DAGLB, BEND6, MXRA8, FGF19, SERPINB8, ZSWIM6, KISS1, LCNL1, FOXL1, C2CD4C, CHRNA10, GPBAR1, NTS, RAC3, ARHGDIB, GREB1L, MOXD1, FOXD2, ABCB1, RASGEF1A, CD200, CATSPERT, C22orf42, CEP43, TENT5C, ENO4, CTAGE9, SNAI2, ACSL6, ORMDL1, MEIS1, PCF11, TSBP1, RND1, CREB3L4, H2BC12, CHST13, ZNF570, LPIN1, GBP6, CCDC24, PRR36, TRO, LRP4, LDHAL6B, CECR2, ABCA9, MAP1A, CELF5, DMGDH, RYBP, AKAP12, GCKR, BCAR3, TTLL13, LENG9, LIN52, SIAE, EHMT2, CLK1, IFRD1, CCDC106, GCSH, C2orf92, RAB5A, PSMB8, CPA4, INSC, C2orf72, CENPK, ANXA9, TMC4, PROZ, KRTAP3-1, RAB3D, AGT, KLK14, ZNF391, CLDN3, KRT83, TRIOBP, ZNF439, MRGPRF, NLE1, AMOTL2, IKZF2, ANKRD18A, UFSP1, ACVR1C, IDH2, PLCL1, PALS1, COL13A1, SBDS, PTGES3L-AARSD1, KCNJ5, ARL10, GAMT, FOXD4L1, STARD13, MYO1F, RORC, ADRA2A, GSTT2B, ITGA1, CFAP99, PLA2G4C, C1RL, ROPN1L, PWP2, EID3, KIF3C, CPQ, CLDN5, SPAG1, CHRM2, CHRNA4, ZNF230, TP53AIP1, WNT3A, ARRDC4, ADAM19, GCHFR, PTGER1, ZC3H12A, ARMCX4, LMTK1, S100PBP, PANX2, PPM1K, LIAT1, NIPSNAP1, PYCR1, MPZL3, GCNT4, RCBTB2, ARL13B, FAM25A, ERICH3, ANGPTL7, NXF1, CARF, ELL2, CARMIL3, RGPD8, LPAR1, PRRX1, QPRT, DUSP19, CCN2, AOAH, BEST2, ADGRD1, TAF7L, LRGUK, KLRD1, GALK1, CALY, NEDD9, FLOT2, R3HDM2, CYP4F2, SHD, RELT, CATSPERD, PNPO, C3orf52, JADE2, NRXN3, RHOH, CHRFAM7A, CACNA1A, BLK, PGBDF, BCL2L2-PABPN1, RINL, CAMK2N2, DNAI3, KCNK3, GCNT3, RNF151, TXNL4B, AOC3, PPM1M, OR2B6, LGR6, TEKT4, MYLK2, RCN3, TAF3, GJB4, IGFLR1, CPEB4, C19orf38, VSIG2, LY6D, TAGLN, SPOCK1, CCDC81, SAA1, HHAT, LAPTM5, GLMP, NCKAP1L, STRA6, FPR1, NBPF10, COL9A2, KSR2, PRKD1, CREBBP, AGMAT, PLEKHB1, HGSNAT, TYMP, ANKRD1, BORCS5, GLIS3, NWD1, HGFAC, CCDC187, PJVK, HAMP, STEAP4, TMEM238, GNG13, PLCD1, PLIN1, P2RX6, RASGRP4, SEMA6B, PDCD4, GPR132, TMEM250, PIP5KL1, FAM120AOS, NHLH1, PSORS1C1, SAMD11, SRF, TSPAN1, IGFBP5, EPHA2, WNT9A, PARVA, ZEB2, SMARCAL1, CA4, ASB16, CXCR4, CLIC5, BLACAT1, KIF25, YBX2, HHATL, CHST1, PPP1R26, VGLL3, LDHD, OR10P1, MASP1, RASGRP3, ZNF548, FBXL4, TSPAN11, OSGIN1, USP27X, TMEM232, UBE2L6, MGAT2, ACTN2, ZNF335, EFCAB13, RORA, ELOVL2, ONECUT2, EDN1, PADI1, HHIPL2, SYT5, LEAP2, HP, DDX3Y, NYAP1, ADM2, CXCR1, NPHS1, PRR5, TRERF1, IRGC, C17orf114, POGLUT3, TNF, GRM4, COQ8B, ZNF358, SLC5A11, LATS1, NAP1L5, KLF14, NEUROG2, SCML1, IL1A, ANKRD65, MEIOC, NLRX1, CLEC18B, FOXD4, KLK11, CALB2, KCP, ANKRD35, C2orf78, NR4A3, GPAT3, USH1G, TSKS, RSPH1, C8orf82, INHBA, PITPNM3, RASD2, D2HGDH, WFIKKN1, REEP3, SEMA3G, NAGLU, PIWIL4, SLCO1B3, PVR, NLRP6, SLC22A16, CES2, MROH2A, KCNH3, SAA2, CDC14A, CDKN2AIP, H1-2, PDE6G, PRG4, SOX4, EDAR, S100A4, S100P, NOXRED1, MEI1, H2AC12, TNFRSF9, WFIKKN2, ART1, GPRIN2, TJP3, SHLD3, ABCB4, WDR38, COPS9, MEFV, SERPINC1, NPC1L1, FKBP14, LYG2, MPST, DMRT1, POU2F2, SULT2B1, PRKCG, JAZF1, CDH20, CDH22, FAM194C, ACKR4, LOC122539214, ASAP3, CLN8, NAT14, RNF222, LOX, GNAT3, PAQR8, IL31, KIAA0040, CYBC1, SERPINI1, EHD1, C2CD4D, IL6R, ASB5, CCN1, GLI1, FST, IRS2, GMFG, LGALS7B, TUFT1, MRM1, CYS1, SLC60A2, NEDD8-MDP1, PIGP, KRT86, ZNF382, FOLR3, CEACAM1, SMIM10L2B, TNS4, BICRAL, KLHL11, ACADS, CRAT, ASIC3, MGARP, LCN2, POPDC3, CD52, MAB21L4, SEMA7A, ALOX5, BRD3OS, SOX12, PCDHGA6, MAP3K7CL, FANCF, GRIA3, ANKRD13C, CXCL1, SLC2A6, GVQW3, IMPA2, PPP1R1C, IMMP1L, TTLL1, RIN3, NTHL1, KRTAP2-3, FGF17, CDNF, SLC67A1, SLC4A11, CD68, CPEB2, VWA3B, RETREG2, NFATC4, CSF1R, ITSN2, VSTM1, RGS6, CEP44, PMAIP1, LIG1, FES, TESMIN, MARVELD1, RIOK3, JDP2, SCG2, PRKAG3, ATAD3C, SGK1, PHEX, ITGAM, FAM86B2, AHI1, UPK3B, CLEC4A, CDCA7L, HOXB8, SOAT2, P4HA3, ELAVL3, PRDM2, WWC3, NLRP14, CCNL1, AADAC, FBP1, CACNB4, TNS2, FRY, DIPK1B, NUTM2G, GRAMD1A, FRG2, OPN3, BTC, ZNF804A, SEC14L5, ARL14EPL, BAAT
Column: Data_Sheet_1.xlsx-S_Tab_1A_Diff_Exp_EdgeR-Identifier
Caption: μg/ml of the extract, followed by RNA extraction, and RNASeq and differential gene expression (**Supplementary Table 1**)  Click here for additional data file

Paper: PMC7580256 (part 1 of 4)
